Source: Rummagene, which extracts columns of genes from supplementary tables. Genes are given as human symbols even where the study used another organism, and not in the table's order.

Genes (111): RALA, AP3B1, OPA1, WDR55, WDR43, EIF3M, LNPEP, NMD3, PLBD2, DPAGT1, RAB8A, EMC4, NRBP1, SLC29A1, ATP1A2, TRAM1, MRPS35, EIF3F, DEK, SND1, UGDH, CCDC171, KRT18, CLU, EIF2S3, GART, PSMD6, DDX39B, SCARB1, AZI2, SFPQ, PA2G4, EIF4G1, TOMM40, DDX1, TNPO3, IPO4, PEDS1, TOP1, MAN1A1, RBBP7, FKBP8, TMEM214, VLDLR, TMEM11, UGP2, BRIX1, CAMK1G, SSR3, NEUROD4, RRAS2, TST, ATP13A1, LPGAT1, MYDGF, RPS14, RPL29, HNRNPA1, SPTLC3, TXNL1, KRT1, SERPINA1, NDRG1, BZW1, GALNT1, HP1BP3, HACL2, MTX1, YBX1, IARS1, COL3A1, CLDN4, MRPS22, SERPINA7, APOH, SEPTIN11, EIF3D, ASPH, LRG1, YWHAH, PLEC, BRI3BP, SF3B2, EIF2S1, NAXE, CRYZL1, CPT1A, MGST3, NPC1, EIF4G2, WARS2, YKT6, MMUT, PSMA2, ATP6AP1, GSR, SRPRA, LCP1, VDAC2, NARS2, H1-3, COG1, PTGS2, GLS, CKS1B, U2AF2, LMNA, EIF3E, PRMT5, ACSL5, EIF5A
Column: jvi.01252-25-s0001.xlsx-Sheet1-Unnamed_5

Paper: PMC12817904
